Paper: PMC13599118
Gene lists read by software from the paper's tables and supplementary files (Rummagene). Names were converted to human gene symbols, whatever the organism studied; row order is not kept.

Column: 12864_2026_13088_MOESM1_ESM.xlsx-ST2-Unnamed_16
Genes (72): ACSF2 ADAMTS10 ADAMTS6 ADAMTS9 ALDH4A1 ALDH5A1 ANGPTL4 APOH ARL6IP1 BNIP3L CACNA1I CDO1 CSRP2 DMGDH DSEL DYNLL2 ENO1 ENPP2 FAM20A GALNT1 GCK GDE1 GFRA2 GLS2 GMFB GNAO1 GNS GPR180 HSD17B7 HSPB8 IKZF4 IPMK LGMN LIPC MAPK15 MAT1A MED12 MMD2 MOCOS MYH10 NHS NR6A1 PACC1 PAPSS2 PLPP6 PTK2 R3HDM2 RAB5A RBM19 RCC1L RELCH RNF126 RUMY4 SCG3 SCYL1 SDF4 SGSM2 SIDT2 SLC25A12 SLC25A36 SLC25A38 SLC35A3 SMIM14 ST3GAL1 STXBP6 SYMPK SYNJ1 TIMP2 TKT UCKL1 WDFY2 ZRANB2

Column: 12864_2026_13088_MOESM1_ESM.xlsx-ST5-Unnamed_15
Genes (114): ADGRL3 AGRN ANGPT1 ANKRD6 ARHGAP24 ARHGAP44 ARHGAP6 ARHGEF28 ASIC4 ATL1 B4GALNT4 CA10 CABP7 CACNA1G CACNG2 CACNG7 CD2AP CDH4 CDKL1 CHRND CLDN11 CLSTN2 CLVS2 CNTNAP5 CRHR1 CSMD1 CYC1 DCLK1 DHX32 DPP6 DRP2 DYNC1I1 EFEMP2 EFNB3 EIPR1 ERBB3 ETS1 EVL EYA4 FIGN FMNL1 FUS GABBR1 GALNT8 GALNT9 GGNBP2 GPM6B HS3ST5 KCNAB3 KCNMA1 KCNT1 KIF17 KIRREL3 KLHL29 LHFPL3 LRRC4B LSAMP LZTS1 MAF MAGI2 MAST1 METTL24 MICAL3 MID2 MMP11 MPP3 MYL2 MYO1H MYO3A NELL2 NFATC1 NPNT NRP2 PAPLN PAQR8 PC PCDH1 PCDH11X PDZD7 PGAP1 PITPNM2 PLP1 PRSS35 PTPRG RAD51 RGS6 RIMBP2 RMDN3 RNF34 ROBO1 RPL11 SEMA5B SH2D3C SLC25A13 SLC4A4 SLC8A3 SLITRK2 SND1 SNX27 STAC SVEP1 SYNGAP1 SYNPO2L TBKBP1 TCF7L2 TENM3 TMEM8B TNNI3K TOMT TRIM9 UCP1 UMODL1 UNC5D ZNF385C
